Paper: PMC2817002
Gene lists read by software from the paper's tables and supplementary files (Rummagene). Names were converted to human gene symbols, whatever the organism studied; row order is not kept.

Column: pone.0009104.s006.xls-Sheet1-genesymbol
Caption: revealed 58 genes differentially expressed by at least 2.0 fold change (p<0.05) (listed in **Table S4**)  Genes differentially regulated by at least 2.0 fold in PD blood. 58 genes were differerntially expressed (FC > = 2.0; p<.05 with no multiple correction) in the blood of 17 PDs versus 11 controls.(0.03 MB XLS)  Click here for additional data file
Genes (38): H1-4, UFL1, CD79A, SLC4A1, RTRAF, RPF2, DYNLL1, TMEM14B, DND1, RPL8, FLT3LG, RAC2, MT-ND6, S100A11, RPS24, TCL1A, ALAS2, GABARAP, PGK1, EMILIN2, SPAST, TAGLN2, GRAP, SELENON, CFL1, MFNG, SH3BGRL3, PIGY, MAP2K3, RPL18, S100A8, TUBA1B, EIF3L, MPDU1, CD37, IL32, GTF2B, GRN

Column: pone.0009104.s003.xls-Overlapping_genes_3_PD_datasets-Unnamed_1
Caption: expressed overlapping genes between any 2 of the 3 PD experiments is presented in **Table S1**  Differentially expressed genes overlapping among 3 PD microarray datasets. Listed are genes differentially expressed by 1.2 fold (p<.05 with no multiple correction) in any 2 of the 3 PD public datasets analyzed.(0.04 MB XLS)  Click here for additional data file
Genes (61): PRMT6, CDH11, RBFOX2, RNF10, OLFM1, BRD3OS, MKRN1, BEX2, PTP4A1, MOAP1, DNAJC10, PPP1R2, TMX4, RIOK3, MED29, ITPR1, BCL2L13, USP12, PRDX2, MN1, HGSNAT, PDIA3, RAPH1, GPR161, CREG1, PLPP5, PNMA2, LBH, BCL11B, DAPK1, TENM2, MCAM, GALNT11, PAIP1, SNCA, SYNCRIP, BNIP3L, HS6ST2, IFT54, TPBG, ENY2, TRIM33, SLC6A8, C17orf58, SOX11, AP3M2, PDIA4, DDHD2, PSMD12, NANOS1, DSTN, CLIC4, FAR2, CNTN4, FHL1, CUX2, TMEM185B, AGGF1, SH3YL1, CLGN, FECH

Column: pone.0009104.s003.xls-Overlapping_genes_3_PD_datasets-Unnamed_4
Genes (81): POLR2H, DNAJC1, PRIM1, MCM8, NXT1, MBD5, TKT, PDS5B, CREBRF, ANLN, PLXDC2, POLA1, HSPA1A, TRA2A, ARHGAP15, FXR1, CEP76, CEBPD, CLIC2, ARL4A, CHORDC1, ATRX, STK3, ZNF444, RAF1, AIP, DHFR, INO80D, TSEN34, RAB23, CEPT1, USP3, FKBP4, ELP4, NFIC, SNRNP48, FNDC3B, CACYBP, SEC14L1, NAA16, XPO1, SPEN, CLEC2B, FCHSD2, HSPB1, NEDD1, HAUS3, JMJD6, SRRM2, RNF24, FYB1, IRS2, PHIP, CLK4, ZNF143, H4C3, AFF1, PTPRC, WDSUB1, PTPN2, HSPA6, LEF1, POLR2F, PTOV1, HERC5, RNASEH2C, GEM, PSPH, UHRF1, BANP, BAZ1A, ARHGAP29, PPM1D, RMND5A, SECTM1, ZNF292, EPC1, DNAJB1, SRSF10, PCLAF, IER3
